Paper: PMC12406427
Source: Rummagene, which extracts columns of genes from supplementary tables. Genes are given as human symbols even where the study used another organism, and not in the table's order.

Column: 12964_2025_2127_MOESM1_ESM.xlsx-S2-Unnamed_13
Genes (420): INHBB, ASS1, ERN1, SHROOM2, CDCA7, PCK2, RIOK3, RIBC2, TMC6, XBP1, ZFAND2A, RCAN1, PDCD4, KCND1, RRAGC, KLHL24, COL5A1, SLC16A1, RELT, AMPD3, SHMT2, SHC3, PDRG1, UBC, PTPRH, DNAJB9, CLTCL1, LONRF1, MARS1, ATAD2, AARS1, TENT5C, JUN, VLDLR, LYPD6, FYN, EFNA5, SERINC4, TPBG, ISM1, ADAMTS3, SLFN13, NECTIN1, XAF1, DEDD2, SLFN5, LDAF1, TRIM39-RPP21, G0S2, COL1A2, SLC38A2, MAMLD1, DOCK9, POLH, PXYLP1, SHH, SQSTM1, MCM4, CARS1, YPEL2, CDH24, ASNS, IL24, GLCE, SLC16A13, SLC5A3, LAMA3, MEF2C, SLC25A34, MPIG6B, EFNB2, COL20A1, ZNF681, FOSB, BMP4, SPIRE1, NOX5, NEDD4, FOS, IFFO2, PPM1E, AMIGO2, ZNF34, KCTD16, FAM167A, S1PR1, JMY, GCC1, KLHL4, KDM7A, AJUBA, FBXO25, SLC2A3, UHRF1, LY6G6C, KIF20A, NIBAN1, HS3ST3B1, RAB9B, E2F2, YARS1, EID3, PRSS16, ST6GALNAC5, GLRX, RAI1, AGER, CDKN2C, LARP6, SOX4, LMO4, ITPKC, WNK4, CMKLR1, CCDC154, SPRY1, SEMA6B, COX19, HSPG2, ATF4, HERPUD1, PCDHGB1, SLC1A4, GRB10, TUBB4B, TP73, NEIL3, ASPM, SYTL2, RSL24D1, HAX1, TUBGCP5, FLCN, HBP1, TNFSF18, LAG3, MAFF, LGR4, GPR87, PID1, FSIP2, ANLN, ZNF697, CLDN15, WNT7B, MOCOS, TXNRD1, CFAP44, PLK1, ANKFN1, CHRNB2, TSC22D3, ANGPTL2, PLEKHG6, KCNJ13, BHLHA15, ABCA1, RAD54L, TNIP3, CLIC4, ZNF419, ENG, UNC13A, HSPA1L, CXCL2, MKX, MUC5AC, ZNF618, RRM2, AP5Z1, EIF5, SARS1, ESRP1, CXCR4, IL6, ZNF488, CREBRF, NES, TARS1, ADM2, WDR81, HKDC1, HMOX1, HINT3, CDON, SPON1, INCENP, ATF3, ITGB8, CLDN1, BRI3BP, BBC3, SESN2, TMEM268, LURAP1L, JCAD, EIF1, ARHGEF2, EGLN3, GCNA, CCNE2, SOD2, APOL6, PPP1R15A, EDEM3, DNA2, PYCR1, ZNF703, CCDC190, MTHFD2, CDC25A, SEL1L3, BRF2, TCP11L2, AGFG2, LDLRAD2, CCNE1, UPP1, SERTAD4, ANGPTL4, ZFAND3, GADD45B, NLRP1, ONECUT2, ALOX5AP, GARS1, LOC728392, PAQR6, CPLANE2, NUPR1, TGIF1, FAM111B, MUC1, TRIB3, HYAL2, ALPK2, NOG, GOT1, QRFP, SGTB, MAP1LC3B2, LPCAT1, SKP2, CEBPB, MAFG, CAPN5, TNS4, SLC7A5, KLHDC7B, GADD45A, SLC22A15, OTUB2, BEST1, TPRA1, NATD1, EPAS1, TNFAIP3, ABL2, F3, HSPA6, LGR5, MECOM, CBX5, JDP2, THBS1, AZI2, ADM5, LRRC49, GALNT5, CAVIN2, FAM20A, E2F8, CCND2, FTH1, EPHB4, SMOX, BTG1, SLC38A1, FAM20C, IRAK2, PHGDH, FGD4, CTH, EIF4EBP1, TOM1L1, TRIM16, EGR1, WT1, SLC16A7, UNG, PLEKHF1, FPR1, SLC38A4, BLTP3A, REEP1, CENPI, LCN2, ADGRF1, STC1, HIVEP3, PSPH, NDP, CCDC181, MIA2, KRT34, TXNL4B, MAP1LC3B, CXCL8, SLC3A2, TAS1R3, DDIT4, ZCCHC24, MXD1, FZD1, LFNG, TUBE1, CLK3, AOC3, PLEKHS1, RGS4, TCAF1, SPX, NNMT, ZFP69B, NCOA7, ALOXE3, CHAC1, APLN, ATP8A1, EIF2S2, CDC7, SLC31A1, SOCS2, GBP5, DNAJB1, MYZAP, ATAD5, IL1A, ADAMTS9, GFPT1, EEIG2, CLSPN, SLC6A9, BEX2, NAMPT, ARSI, FAM107B, HSPA1A, DNAJB2, SLCO4A1, PECAM1, GUCY1B1, IARS1, BICDL1, SOX9, PNRC1, HOXB9, IL11, ALK, NNAT, NREP, PSAT1, GABARAPL1, TTC39B, RNF41, CDH11, RBMX, ANKRD52, ID1, RAB3A, EPRS1, EPG5, BCAT1, NFIC, WARS1, KLF4, CEBPG, ELFN2, SLC7A11, PRLR, RBCK1, TIMP3, RBM12, ZNF596, ZNF501, CHSY3, FEN1, DDIT3, GTPBP2, S100P, GDF15, MYH15, XPOT, ZNF367, NOL4L, NARS1, LRP5, CXCL3, LAT, ULK1, FUT1, CHMP4C, MCM10, SLC1A5, INHBE, FERMT3, C20orf204, ERCC6L, PDE4B, MICALL2, RND1, C6orf132, HSPA1B, ESCO2, ABCG1, CCN2, FBXO32, CCN6, GPT2, CBLB

Column: 12964_2025_2127_MOESM1_ESM.xlsx-S2-Unnamed_16
Genes (420): JMY, SARS1, TSC22D3, NUPR1, INHBB, HSPA6, SERINC4, ZNF618, ALPK2, ID1, CCND2, TXNL4B, ABL2, NES, PXYLP1, EIF5, BRI3BP, JDP2, LGR5, MAMLD1, POLH, MCM4, KIF20A, AGER, GRB10, CHSY3, TARS1, SHC3, SOCS2, KLHL24, ASPM, MCM10, MEF2C, COL5A1, FGD4, TMC6, YPEL2, HSPA1A, BLTP3A, E2F8, HYAL2, LAG3, CHRNB2, LY6G6C, UHRF1, ITGB8, GOT1, SKP2, RBMX, DNA2, LPCAT1, ZFAND2A, BEX2, CCDC181, EFNB2, KLHL4, VLDLR, ZCCHC24, ZNF703, CDC25A, HOXB9, APOL6, DNAJB2, NIBAN1, ATP8A1, G0S2, PLEKHS1, MECOM, HSPG2, MUC5AC, SEL1L3, NAMPT, ZNF501, TNFSF18, ZFAND3, DNAJB9, MAFG, TRIB3, KLHDC7B, PLEKHG6, SHMT2, APLN, PYCR1, TUBE1, CENPI, BCAT1, TNFAIP3, MICALL2, EIF2S2, ADGRF1, FOS, SPIRE1, ABCA1, EPRS1, NNAT, BRF2, TXNRD1, UBC, CHMP4C, RBM12, FSIP2, FOSB, RELT, PAQR6, RAB3A, IL1A, S1PR1, KCNJ13, GDF15, DEDD2, HSPA1L, XBP1, TIMP3, PNRC1, DDIT4, SQSTM1, SLC7A11, LARP6, REEP1, CCDC190, ITPKC, NOG, INHBE, ADM2, SHROOM2, CLDN1, CDKN2C, TENT5C, PCK2, LRRC49, CEBPG, NDP, PPM1E, HINT3, RIBC2, ZNF596, CDON, MARS1, CLTCL1, EGLN3, CXCL3, PDRG1, RIOK3, ULK1, ZNF697, LYPD6, GLCE, ZNF681, ADAMTS3, NFIC, PDCD4, LAMA3, GCC1, WDR81, GTPBP2, CPLANE2, NLRP1, NNMT, FZD1, PLK1, CLDN15, TRIM16, TCP11L2, SHH, WNT7B, SGTB, RNF41, IFFO2, GALNT5, RCAN1, CHAC1, GPR87, MAP1LC3B, CDCA7, NREP, SLC6A9, GUCY1B1, TPBG, AGFG2, MIA2, BHLHA15, FAM111B, LCN2, HBP1, RND1, AMIGO2, ANKFN1, AMPD3, SLC1A4, QRFP, FAM107B, LAT, SOX9, LGR4, EGR1, ESCO2, EPG5, EIF4EBP1, TTC39B, S100P, HSPA1B, HIVEP3, PHGDH, C20orf204, KCND1, FAM167A, AOC3, CXCL8, CDC7, TP73, PLEKHF1, CEBPB, RSL24D1, E2F2, GADD45B, ALK, SLC16A1, ASNS, FERMT3, FBXO25, DOCK9, CDH24, FBXO32, RGS4, CCDC154, BBC3, CXCR4, BEST1, KLF4, PPP1R15A, ARHGEF2, MUC1, FPR1, SLC5A3, GARS1, ATF4, FEN1, RRM2, OTUB2, PRLR, CAVIN2, SLC22A15, CXCL2, HERPUD1, SLC16A7, ALOX5AP, SLC31A1, TPRA1, MYH15, CARS1, GFPT1, SLFN13, MOCOS, FTH1, ARSI, ANKRD52, TUBGCP5, CCNE2, NECTIN1, GBP5, SPRY1, UNG, CBLB, ZNF419, TNS4, CTH, PSPH, MAFF, SPON1, EDEM3, SERTAD4, ATF3, GADD45A, SLC7A5, ZNF488, IL24, CBX5, SLC25A34, DDIT3, ADAMTS9, SLCO4A1, GPT2, PSAT1, LMO4, SOD2, STC1, SPX, RAB9B, RBCK1, F3, GABARAPL1, NATD1, ABCG1, SLC16A13, LOC728392, SLFN5, JUN, ALOXE3, ANGPTL2, ERN1, XAF1, CCN6, TUBB4B, AP5Z1, RRAGC, SEMA6B, ZNF34, COL1A2, WT1, HAX1, KCTD16, TMEM268, MXD1, NARS1, DNAJB1, CMKLR1, HKDC1, ADM5, LDAF1, ASS1, ST6GALNAC5, MYZAP, UPP1, IL11, BTG1, GCNA, ATAD5, PID1, ERCC6L, KDM7A, PCDHGB1, CCN2, MPIG6B, ONECUT2, BICDL1, SYTL2, SLC38A1, TRIM39-RPP21, PTPRH, IL6, NEDD4, INCENP, CDH11, GLRX, SLC2A3, LURAP1L, NCOA7, ENG, IARS1, HMOX1, COL20A1, CCNE1, CLK3, LFNG, CAPN5, FLCN, UNC13A, AZI2, SLC1A5, NEIL3, YARS1, FUT1, COX19, FAM20A, TGIF1, SLC38A4, AARS1, ESRP1, CREBRF, THBS1, ANLN, PECAM1, ISM1, HS3ST3B1, EPAS1, ANGPTL4, EEIG2, FAM20C, EID3, KRT34, SOX4, TAS1R3, WARS1, EFNA5, ATAD2, LONRF1, MKX, SPESP1-NOX5, PRSS16, TCAF1, BMP4, CLIC4, ZNF367, EPHB4, PDE4B, TOM1L1, MAP1LC3B2, EIF1, ELFN2, ZFP69B, LRP5, C6orf132, SLC38A2, RAI1, MTHFD2, TNIP3, CLSPN, IRAK2, CFAP44, SMOX, NOL4L, SESN2, AJUBA, LDLRAD2, JCAD, XPOT, FYN, RAD54L, SLC3A2, WNK4

Column: 12964_2025_2127_MOESM1_ESM.xlsx-S3-Unnamed_15; 12964_2025_2127_MOESM1_ESM.xlsx-S3-Unnamed_18
Genes (199): LY6G6C, CEBPB, SLFN5, ALOXE3, MXD1, KCTD16, ZNF34, CHMP4C, CCN6, FERMT3, CCND2, PID1, SPIRE1, SLC3A2, CXCL2, RNF41, DDIT3, IL24, LMO4, NCOA7, KRT34, GABARAPL1, GFPT1, GTPBP2, TUBE1, ASS1, HSPA1B, PSAT1, LONRF1, RND1, HMOX1, TMEM268, HSPA1A, XBP1, MOCOS, DNAJB1, PSPH, GPT2, AOC3, S1PR1, WNK4, MPIG6B, NAMPT, ABCA1, LAT, SOCS2, TRIB3, KDM7A, PAQR6, DNAJB9, MARS1, GDF15, ATF3, RSL24D1, KLHL24, MAP1LC3B, PLEKHF1, ABCG1, BLTP3A, PPP1R15A, ARHGEF2, SOD2, CXCL3, SLC16A1, AGER, JMY, MTHFD2, SLC16A13, HBP1, DEDD2, NNAT, FUT1, ALOX5AP, SESN2, SQSTM1, SARS1, ATF4, ESRP1, UNC13A, GARS1, UPP1, TGIF1, CLDN1, WARS1, KCND1, CTH, INHBE, TNFSF18, CCDC154, BHLHA15, CLTCL1, MYZAP, COX19, S100P, BEX2, LAG3, ALK, JDP2, C6orf132, EPAS1, ENG, FGD4, ADM2, TCP11L2, LARP6, SPON1, PCK2, BICDL1, LDAF1, PTPRH, FAM167A, YPEL2, VLDLR, CCDC181, HSPA6, ASNS, QRFP, CPLANE2, COL20A1, CHRNB2, SLC7A11, EIF4EBP1, CREBRF, CEBPG, FAM20A, TPRA1, KCNJ13, GRB10, MKX, NUPR1, WDR81, NLRP1, ALPK2, SLC1A5, PHGDH, BEST1, AP5Z1, PYCR1, LOC728392, ZFP69B, DDIT4, CHAC1, SLC22A15, TAS1R3, ITPKC, HERPUD1, SLC1A4, SLC7A5, ZNF596, PDRG1, CXCL8, TNIP3, GADD45A, SPX, NNMT, IL1A, ZNF501, NIBAN1, CARS1, MAP1LC3B2, ANKFN1, GCNA, AARS1, BBC3, KLHDC7B, BRF2, CBLB, PPM1E, HKDC1, UBC, SEL1L3, FAM107B, ADM5, TXNRD1, XAF1, NATD1, C20orf204, SMOX, SLC6A9, TSC22D3, LURAP1L, ZFAND2A, LRRC49, ZNF419, SHMT2, GBP5, PRSS16, SERINC4, RBCK1, AMIGO2, GCC1, SLC25A34, HOXB9, YARS1, PLEKHG6, EID3, HSPA1L, CLDN15, ULK1

Column: 12964_2025_2127_MOESM1_ESM.xlsx-S4-Unnamed_15
Genes (97): FAM20C, E2F8, FOS, CAVIN2, NOX5, SLC38A4, TP73, FPR1, ANGPTL2, BRI3BP, MUC1, E2F2, TENT5C, ADAMTS3, SHC3, CAPN5, MICALL2, OTUB2, ZNF703, BMP4, WNT7B, CCNE2, ZNF367, IFFO2, LFNG, ONECUT2, PECAM1, PDE4B, AGFG2, CFAP44, HIVEP3, FOSB, TRIM39-RPP21, SLC5A3, CLSPN, PRLR, MCM10, MYH15, LGR5, GUCY1B1, WT1, KLHL4, ZNF488, SOX4, TNS4, COL1A2, ZNF681, CDON, INHBB, ID1, ISM1, NOG, FAM111B, STC1, CMKLR1, EGLN3, APLN, ITGB8, SOX9, PCDHGB1, NECTIN1, NREP, RELT, SERTAD4, PLEKHS1, SHROOM2, EGR1, MEF2C, RGS4, PXYLP1, RIBC2, LPCAT1, MECOM, HSPG2, ST6GALNAC5, ATP8A1, CDH24, NFIC, RAB3A, NDP, CXCR4, CCDC190, CHSY3, SHH, REEP1, UHRF1, ANGPTL4, ARSI, IL11, LDLRAD2, MUC5AC, HYAL2, CDH11, SPRY1, SEMA6B, GPR87, SLCO4A1

Column: 12964_2025_2127_MOESM1_ESM.xlsx-S4-Unnamed_18
Genes (97): MEF2C, FPR1, PXYLP1, SHROOM2, CCDC190, SOX9, ISM1, E2F8, RELT, EGR1, IFFO2, ITGB8, NDP, SLCO4A1, ID1, ANGPTL2, HYAL2, ADAMTS3, FAM111B, CDON, GPR87, EGLN3, CFAP44, ST6GALNAC5, CHSY3, SPESP1-NOX5, GUCY1B1, LFNG, ATP8A1, WNT7B, UHRF1, SPRY1, ONECUT2, BRI3BP, HSPG2, KLHL4, IL11, STC1, NECTIN1, LGR5, MICALL2, PRLR, E2F2, CAVIN2, LPCAT1, SEMA6B, ZNF681, PCDHGB1, PDE4B, CAPN5, ZNF367, TENT5C, MUC5AC, AGFG2, TRIM39-RPP21, NREP, LDLRAD2, WT1, RIBC2, ZNF703, PECAM1, TNS4, TP73, CXCR4, OTUB2, RAB3A, HIVEP3, ANGPTL4, CLSPN, SERTAD4, INHBB, MUC1, COL1A2, SLC5A3, MCM10, FOSB, CCNE2, SHH, MYH15, NFIC, PLEKHS1, CDH24, APLN, SHC3, CMKLR1, MECOM, BMP4, REEP1, RGS4, NOG, FOS, ARSI, SOX4, ZNF488, CDH11, SLC38A4, FAM20C
